Paper: PMC7094758
Source: Rummagene, which extracts columns of genes from supplementary tables. Genes are given as human symbols even where the study used another organism, and not in the table's order.

Column: fphar-11-00203.nxml--Gene
Caption: those of glyceraldehyde 3-phosphate dehydrogenase (GAPDH). The quantitative real-time (QRT)-PCR primers are shown in **Table 1**  Primers for quantitative real-time PCRIL-1βIL-6MCP-1BLT1ChemR23CD80CD86CD163CD206CD38CD36i-NOSArg-1COX-1COX-25-LOXALOX-15BaxBCL-2
Genes (11): CCL2, CD163, CD36, CD38, CD80, CD86, CMKLR1, IL6, LTB4R, MRC1, PTGS2
